Paper: PMC13555443
Gene lists read by software from the paper's tables and supplementary files (Rummagene). Names were converted to human gene symbols, whatever the organism studied; row order is not kept.

Column: mmc2.xlsx-bvFTD_C9-_vs_HC-Column6; mmc2.xlsx-bvFTD_C9-_vs_HC-Column10
Genes (511): PPARGC1B GPX8 TSPYL5 SLC27A4 TNRC6C GADD45B HNRNPAB FOXJ2 TAX1BP1 IARS1 SP1 RBL2 TMEM63C ATP9A PELI2 POP5 MAN2B1 RANBP9 SOX12 RPS6KL1 LSG1 MSMO1 CXXC5 JAK1 ADD3 ZNF692 CARD9 CES1 CTDSP2 ANKRD44 IER5 FCGR1A RWDD1 ENAH KHNYN UBR5 ACSL5 SLC2A13 RBM38 EYA2 COA4 TOMM40L ASIC1 MYO7A ARID5B TTYH2 PTCH1 PERP PRR5 CREB3L1 CYP2S1 RRS1 TSLIG3A XAF1 TRPM8 KDM7A ASPNAT STX11 AMH NETO2 PER1 FUZ IMP4 OTUD7B PPIL1 SLC22A23 FOXO4 HPS3 TMEM94 ZC3H7B B3GNT7 IGFBP4 ID1 ELF4 EMC8 SOCS2 A2M PAIP2 NOLC1 PSTPIP1 PSMC4 CCT2 POLR1B BMP1 LSM7 SLC25A4 ETS1 IFI44L TSR1 PDIA4 ATAD3A UNG CRYL1 SYNPO TMEM121B HDHD5 LST1 DAB2 COL4A1 FFAR2 FOXO3 TUT7 NOL6 AIMP2 CYCS ZNF121 MYBBP1A C5AR1 PPRC1 EXOSC4 STX2 PIGW CXCL16 ETV1 DIRAS1 ACVR2B ZNF786 INPP4B WDR4 WDTC1 EHD1 EDA2R CLEC18A CNN2 PPTC7 ZNF395 AKNA C5AR2 SEPTIN1 AFDN SEMA4C MIS18BP1 RIC1 PTPRG GPC1 CXCL3 NLRP6 MARK4 DNAJC10 ARL17B RWDD2B AEN RALA WNT5A ABCB1 CYTH2 TAGAP THRA AJAP1 MRPL42 PTPN7 HMBS NBPF8 FOXO1 SLC35B4 RRP12 TJP1 PSIP1 VAMP1 BMP6 RRP1 NPIPB12 BMF NDRG1 TFPI PDCD11 SLC7A1 NR4A2 TOX2 C3orf70 ORM1 EVI2B ERF POLR2A TRIM14 SLC25A51 ERCC6 FRAT1 TCN1 GABRE ZBTB34 SLC25A12 SLC4A11 RNF41 CPVL S100A9 RASSF3 EGLN1 IL17RA GLUL SESTD1 B3GAT3 SLIT3 SIRAL2 TAGLN2 SYF2 OTUD1 YAP1 SLC49A4 ZFP36L2 ZMYND15 ITGAV SKIDA1 POLD2 MOSPD2 PUM3 MAPKBP1 SMIM14 ZC3H8 TFCP2L1 RALBP1 CTTNBP2 SNRPF DENND11 CTPS1 SORL1 NFATC2 AVPI1 RNASET2 IL22RA2 TMEM236 UBE2R2 MSTO1 PUS7 FTSJ3 EIF2B5 POLR1C HYOU1 CEP250 YPEL2 AKAP12 ADGRA2 RCN1 PHTF2 PPP2R1B FLRT2 AJUBA NATD1 PLD3 ZIC3 COLEC12 CEBPB RIOX2 BLVRA RND3 LMBR1L SEC14L1 NSD3 ARHGAP15 KIRREL1 TRANK1 KLHL21 SIN3A TRPV4 CEP152 YPEL3 ABCE1 RGS10 CSRP1 ALDH1B1 ETV5 ELAC2 DHCR24 NME1 SIDT2 CCDC80 FARSB PCDH7 PARP9 MARCHF8 UBE2G2 HSPG2 SACS DENND5A SYNPO2 GIMAP6 CCNE1 LYSMD2 SMIM3 HLA-DOB NCDN CEP170B ARHGAP19 ASAH2B TMCO4 IGBP1 AGT MRPL24 GRIN3B TEAD1 CLUH MBTD1 CD276 PRRC2B PRX DLX3 TMEM86A DYNLT5 NDUFS5 ATR MAPK3 BTG1 ABCA1 PNP GNL3 TIPE1 ARL11 SMPDL3A MRPS34 GPR84 NECTIN3 P2RX4 TGIF1 TPD52 IRS2 GRWD1 RRP36 TUSC3 TET3 CALCOCO1 EMG1 VARS1 DSC2 GPRC5C SYK ATP8B3 MKNK2 KCNE3 HOXB3 KLHL24 SP140 ZCCHC24 YPEL4 LRRK2 SIGLEC11 CAPG HGH1 ARHGAP21 SIAE ATP5MC1 FBXO32 SPRED1 GABARAPL1 CREBL2 YWHAH S1PR1 PSPH RTN2 TPMT STC2 ZNF704 ING1 ATP2B4 CHST15 MCAM HSD17B11 ATAD3B GBP2 ALDH2 GAB1 WDR12 ANO5 SSBP2 SLC25A37 TAF1A RHOBTB1 LMBRD1 ECHDC2 PHLDA3 NCOA4 TMOD2 RAD18 FARSA MARF1 BAZ2B HBP1 PADI4 IGSF22 SMAP2 PLEKHH3 LZTFL1 TAP2 FERRY3 ZNF592 MOB3C PHPT1 POMGNT1 CERK SLC44A1 UNKL TIMM17A MKRN1 ICAM5 MYADM USP18 TBX19 UNC13D CCNG2 NDUFAF4 NEMP1 SNAI3 NQO2 EPDR1 HSPH1 BLNK PRMT5 DNAJA3 EVI2A DZIP1 TNS3 PAK1IP1 BIN1 ANKRD13A MRPL12 RNF19B AARS2 OAT KYNU KDR LTV1 HOXB4 FAM107B VWCE BCORL1 PTPN22 ANKRD50 SRPRB VAC14 LGALS12 NT5E LATS2 POLR1A MYC PNRC1 MRPL17 EPHA2 KL TIMM23 PRR15 CSF1R LARS1 PDK2 RHOB GRK3 CDKN1C NDUFAF8 SF3A3 GSE1 FOSL1 BRD3 RPS6KA5 CHD2 SMC4 MGAT1 STAT4 DDX56 NUPR2 IFI27 PHF13 WDR19 CAD EPAS1 RGS14 SYTL3 MRPS25 TIMCC PARVA PCED1B GALNT6 TENT5A CDKN1B DDX21 CISD3 CCND1 CACNA2D3 OSBPL5 CLPB ARL1 PPP1R9A DCLK2 TOMM40 OSM SEL1L3 SRM IL10 PGAM5 UBASH3B PDE3B PUS1 RTN3 FASTKD2 EDNRA PMM2 CHD3 CTU2 SALL4 RNF144A UCK2 MAMDC4 DUSP10 NDFIP2 BYSL FSTL1 SIRT1 SDF2L1 EPB41L2 LYZ LETM1 CALM2 ADAMTS15 ALDH18A1

Column: mmc2.xlsx-bvFTD_C9_vs_HC-Column6; mmc2.xlsx-bvFTD_C9_vs_HC-Column10
Genes (73): BMP6 ZNF43 WIPF3 SPATA7 S100A8 LAMC1 GATD3 ADGRG7 NXN ORM1 ZNF516 NOP10 HGFAC ARPIN PFKP ADGRE5 RAB11FIP4 IGF1 DTX4 GGTA1 BCAT1 SPP1 NCR3LG1 BIN1 TMEM184B AJAP1 CARD9 XAF1 EDA2R TIMM10 SLC38A2 NR4A2 FABP5 PLA2G4B LTA4H ALDH7A1 GIMAP8 NLN KLRK1 SUCNR1 JAML SGCB DOP1B PDLIM7 CXCL8 TTC23 SIRAL2 ADAMTS17 SLC7A8 GADD45B CXCL12 PPIE BCL3 DOC2A RYR1 SH3BGRL3 ATP9A MAPK13 PSAT1 NPIPA1 SALL4 DLX3 PADI4 PMAIP1 LAMB3 FLRT2 PTGS2 SLC2A3 TGFB1 PHLDB3 ATF3 KLF6 MMP25

Column: mmc2.xlsx-bvFTD_C9_vs_bvFTD_C9--Column6
Genes (1120): SIRT1 FEM1C NXN SYK ZNF146 POLI KHNYN PPP5C HSBP1 INO80E BCL3 EVI2B PRMT5 SMIM12 NLN BAZ2B COA7 PRELID1 ZCCHC8 ABTB1 RRP12 GOT2 UTP11 ZNF746 PCBP2 DCAF13 TCF7 BNIP3L TMX2 ACSF2 EIF2S1 STARD8 TASOR2 CRYL1 CD300A NADK RRS1 CCND1 NCAPD2 HNRNPAB CEP170B SLC27A4 ELOVL5 BAZ2A ANKZF1 BCAT1 ABCA1 SH3BGRL2 INPP4B PHC1 CNOT8 ULK1 UBXN1 FOSL2 SLC39A8 NUP205 VPS39 TIMCC SLC22A23 KIFC3 ADGRL1 RETREG3 PPWD1 FABP5 PADI2 NT5E DTX4 ATP1B3 DHX30 MTHFD1 LYZ SLC25A51 CALR GFM1 YWHAH NUP210 BMF TNS3 ISM1 CDCA7 LARP4 ZNF516 SEMA6B MICOS13 OSBPL5 SACS PJVK TMCO6 AGPS DIP2A SLC11A1 EFHC1 YPEL4 ALCAM KIAA1217 PPP1R9A NR1H3 RGS18 DNAJA3 DNAJA1 MDH2 ENO1 MARCHF8 IMP4 ATP5MC3 MMP25 ANK2 SP1 SELENOI CCND3 GPR155 TIPE1 H1-10 ACAT1 PLOD2 SPINT2 WDR77 MANF S100A9 ZNF592 STK38 BMS1 PTGS2 STIP1 ZZEF1 TMEM87B MKRN1 EMP1 PLPP6 EIF3G EMC8 ETS1 IMMT HP1BP3 TRAP1 FAM241B GLIPR2 NDUFS5 SDF2L1 TIMM17A TRIM14 IMPA2 PLD3 ATAD3A MRTO4 EIF4G3 CXorf38 PPFIA4 RGS16 GAR1 GPR180 SPRY2 ZKSCAN8 CAD DHX15 URB1 RFFL CYCS GOLM1 CLASP1 INTS7 PBDC1 SYNCRIP EIF3B SPP1 TSR1 ABCE1 OSM TXNDC11 CENPC MRPL1 CDKN1C FFAR2 HIBADH IDI1 PUS1 CCDC152 UCK2 MRS2 NECTIN1 TXNDC16 HMOX2 IGBP1 PLK3 ZNF358 NDFIP2 CD93 CACUL1 CREB3L4 SLC39A11 ADAMTS17 KDM5A TBC1D9 STEAP3 MTFR1L SMPD3 FAXDC2 PRX MTX2 TUBG1 WIPI1 LPAR5 AARS1 PPFIBP1 PSAT1 PUM3 BROX PIGW SLC20A1 VKORC1L1 LSG1 METAP1 MOV10 SPATA7 SEC11C RHOBTB1 DHX9 ERMAP SPN ALDH2 PPARGC1B NIP7 LTA4H ATAD3B SSBP2 AIMP2 HIVEP3 MANBA PSPH DENND5A C1QB ZNF395 HSPD1 SNX12 KIZ UTP20 ROR2 SUCNR1 STARD9 LETM1 E2F6 FLI1 FEN1 SLC2A3 ZNF397 TRA2B CAPG ARHGEF40 IER3 OGT ARPIN ZNF93 PPP1R14B BRD8 TBC1D22A FDPS FKBP1A UBASH3B NDUFB2 TUBA1A SLC4A7 LATS2 BOP1 KDM4B ARL4A SMYD5 HTR7 NBPF26 SMAP2 TRIM41 WIPI2 UBALD2 TRPV4 CNST ADGRG7 PARVA CREBRF HEATR3 MINK1 SMIM14 SLC40A1 C19orf12 ACOXL TFB2M DIMT1 VAC14 CEBPD ANXA4 MAST2 DGKA ECHDC1 MRPL42 SLC38A5 FCGR1A ING4 PSMC2 ZNF467 SLC35B4 BRWD3 FCHO2 GRWD1 SLC25A12 AGO4 COL18A1 UBFD1 AKAP1 HIGD1A MYC GLUL TIMM50 TSPO PGM2 DCLK2 RNF224 NIFK SP140 MAMLD1 NDRG1 CSRP1 CBX7 HYCC1 TRMT61A PDCL3 CCNE1 PAK1IP1 NHLRC4 EBNA1BP2 MRPL24 MTAP LTV1 PDK2 INTS3 NIPA2 CLUH HEATR5A CTPS1 FUZ NCDN MIEF1 RCSD1 JAML TMOD2 SLC45A4 FZD2 RBL2 STRN4 RIC1 PTPRS RASGRF1 FBXL20 MIOS POLR1A LBH TIMM23 SLC7A7 HMGCR FARSB ZNF710 C5AR2 POLRMT EZH1 ITGB1BP1 PNPLA2 ENDOV CASP1 KL EPRS1 CRAT CSF1R ZCCHC24 PKM SOX12 CREG1 EEPD1 GGTA1 AVPI1 CCR1 KLF10 C9orf72 METTL1 ZNF224 ATP5MC1 CNIH3 TGFBR1 FAM91A1 ETV5 CACYBP KALRN NOLC1 PLAUR DHCR7 RYR1 SRM PNPT1 MRPL12 SIGLEC11 NOMO1 SCD PPIL1 ZPR1 NATD1 KLHL21 KCNK6 DDIT4L DDX31 IGF1 EIF4E SUDS3 NSD3 BHLHE40 CORO2A PLAGL1 ST3GAL6 MYO15B BCL2 EBP POMP SHE ZIK1 PFN1 SYS1 TIPE3 CYB5B EIF4A1 LRRC37A2 SDC4 NCOA4 ELOC PKN2 RND3 BCL2A1 LMBRD1 IL22RA2 SLC20A2 TPMT CCDC43 MRPL34 BANF1 MAP1S PPRC1 MKNK2 RRP1B PPP2R1B RANBP1 NBPF11 SQLE RAC2 TBL2 MRPL21 NLGN2 PFKP ITGAV ALDH1B1 PLEKHA1 PDIA3 AHSA1 APBA1 FSCN1 EXOSC5 HSPA9 IRF1 DOP1B ELK3 HDAC4 EHD1 ORAI2 WDTC1 HLA-DQB1 SCFD1 CACNB4 DLD SENP7 MBD4 KIFBP RCN1 FOXO4 SLC38A1 THOC5 UBE2H SIGLEC9 TMEM94 CIRBP SLC27A1 RNF19B PSMD11 PSTPIP1 B3GALT6 NPIPA1 ZFYVE28 PTRH2 PIM1 ZC3H7B WNT5A RBMS2 MSTO1 SACK1G IGFBP2 CEP57 PRPF19 ARHGDIA B3GNT7 GART KLHL24 PAICS FAM168A SMG9 MTURN TES VARS1 TMEM63C SPIDR PPIP5K2 GNL3 SLIT3 CHSY1 CXCL8 CALU NQO1 GLRX3 NDUFAF8 FGD3 TMEM156 PPP1R1A ELF2 BOLA3 CD226 ATOSA EXOSC4 NDUFA8 MST1 PGK1 ARHGAP21 TLNRD1 L3MBTL3 COMTD1 ALDH18A1 ZC3H8 TRIM2 RAP1GDS1 MED27 GIMAP8 HMGCS1 GLTPD2 ALDH6A1 KCNE3 NOP58 MTRR MAK16 STC2 HPS3 HNRNPA3 WHRN CES1 CACNA2D3 KLRK1 CNRIP1 MPST SRPRB IFNLR1 LY6E APOBR NAXE TMEM185B LGALS9 AKNA TPM3 MCM3 PBXIP1 HSP90AA1 SMIM3 ZER1 NCS1 TOX2 ST6GALNAC2 BCAS3 NME1 FAHD1 CHD2 NFIA ZNF862 VAMP1 PTPRG CCT5 SLC46A3 RAPH1 DSTYK ERLIN1 SLC16A1 REEP4 SEMA6C YIF1A PARP9 GABRE PCED1B UNKL CCT6A SYTL3 MCM10 SEC61G UROS MGRN1 CST3 COX17 USP14 SNN SPRED1 LRP5 EPB41 AEN IFT27 PTGER2 EIF2B5 KANSL1L LPAR6 MRPS12 MTCH2 PAPSS1 BSDC1 MXD4 PHYHD1 ID1 IFT122 CALHM6 MRPL17 TRUB2 ICAM5 PHF7 TDRD9 MVK CCNG2 LDHA TRPV2 DIRAS1 NOP10 NOL11 NOL6 AXIN2 ACACA RBM38 TMEM184B PAQR7 FXN ATP8B3 CARNMT1 UBE2J1 CFLAR ZMYND15 SIRPB1 PYCR1 IRS2 TMEM121B KLF6 DPH3 TNFRSF12A KDM7A DPP3 TRANK1 SYF2 KCNMB4 ARSA ATP6V1C1 FKBP3 CARD16 HMBS GATD3 RPGRIP1 SLC52A2 RGCC BYSL ADGB CERK FASTKD2 ROBO1 CD163L1 ADGRA3 RGS10 INSR CPVL TENT5A SEH1L PHLDA1 TUBA1B NUTF2 TCEA2 IK SLC66A3 DDX21 IGSF22 LIN28B CISD3 NDUFAB1 PELI2 PGS1 UTP4 ATG2A BZW2 DPEP2 ZBTB44 SLC7A1 PSMA7 PSMC4 CDC123 SH3BGRL3 ZNF43 SYNGR2 BAG1 PUS10 PDLIM5 STAT2 MATK ADGRE5 PDCD11 ALDH7A1 GATAD2A AP1B1 UCHL5 STARD4 DHCR24 CCT2 GPR162 POGLUT3 MAML3 ANKRD44 CCNDBP1 DKC1 ARHGAP15 VDAC1 MAPK13 NPC1 CFTR NUB1 ZNF226 NFKB2 UVSSA PLD2 DPH2 DLG4 DUSP22 MRPL3 RWDD1 ELK4 LRFN4 PRADC1 MIS18BP1 S100A8 AMFR MPC1 HSP90AB1 SNRPF ITPKB OGA HDHD5 MYBBP1A PAIP2 SERPING1 FAR2 PPARG TUBA1C NR4A2 GCLC LDLRAD3 IGFBP4 ETV1 PSME3 SLC7A8 PNO1 FHAD1 CRYBB1 TARS1 CERCAM ARL11 SF3A3 XPOT NCLN OTUD1 SF3B3 NBPF10 CTU2 GHDC SFXN1 XPO5 ZMYM2 MIF4GD CMPK2 ADGRE2 C1orf216 GALK1 BTG1 PDIA5 HBP1 LARS1 CNNM2 CALM1 HSPE1 THOC3 ITPRIP ACAT2 DHX40 PPIF HTATIP2 HYOU1 HDDC2 UBE2N IL17RA BCL2L11 CTDSP2 HSPA8 IRAG2 IDH3A RNASET2 ATIC CLPB GALNT6 RELL1 SNRPD1 TCP11L2 MYO1B NOP16 PCK2 HSPH1 ASAH2B DBF4B STARD10 IKBKB DDX17 HDAC5 MAPKBP1 EPHA2 QRSL1 SLC49A4 CDKN1B RFX3 DCAF8 SIDT2 GPR141 CEP44 FBXL5 PMM2 TOMM40L CNNM3 ITGA5 SLC25A15 ISG20 METAP1D PA2G4 RALGDS CCR3 CORO1C PHLDB3 SLC25A25 GPRC5C SLC34A3 S1PR1 RAN THRA RAB5IF CEBPB NTRK3 PCSK4 C2orf68 KIAA0513 LRRC75A STX2 NIBAN2 LRRC59 ZBTB18 CD300C STX1A TEF PLCG2 ABCB9 SLC25A46 CRACR2A ARRDC3 EIF4G1 GRPEL1 GPR84 PNP RASGRP4 DENND5B CHD6 SRGAP3 ADARB1 PDLIM7 MAGED1 RAP1GAP2 C1orf122 TWNK NAA25 CREBL2 TP53INP1 DZIP3 WDR4 ZMIZ2 JMJD1C TOMM40 SEC14L1 GSDMB DENND11 PDIA4 MLEC FERRY3 MYL6B PUS7 EIF6 WDR12 MAX ABCG1 MARF1 MBTD1 WIPF3 COX19 PHF3 CCM2 RWDD2B HSD17B11 ARPC5L SORL1 TSLIG3A XYLB AKR1B1 MCM6 LZTFL1 MAN2B1 MIMS1 MARS2 PLOD3 TTYH2 MRPS25 EIF5B DCTPP1 SLC43A3 ITGAM MRPS34 LIMS1 TMEM86A ZNF704 ZMYM3 DNAJC10 PPOX MYBL2 RRP1 CCDC85B ARMC2 TMEM158 CHST15 YARS1 RPS6KL1 ATG16L2 NUDC PARVB PAN2 YPEL3 PBX2 LPAR1 MSMO1 PSMD12 ARID4A MYCL DHODH LAMB3 HM13 KANSL1 MCCC2 PTPN7 PCSK6 COX7A2 LENG8 MARK4 PHF21A CRTAP PGAM5 ANXA5 NEFH CLHC1 SCTR NEK3 EMG1 N4BP2L1 FMR1 CCDC86 RPIA LMBR1L HSPB1 GAB1 GARS1 ME2 PPARA NDUFAF4 FKBP4 TEX264 GSR CD276 CREB1 WDR19 PEX6 NETO2 RSAD2 UNG POP1 IL10RA TBC1D17 UTRN CTTNBP2 SNAI3 JAK1 SLC24A1 CIAPIN1 FOXO1 CEBPZ GLRX NDUFC2 HSPA5 TRIP10 NSDHL VASP BTBD6 GMFB COLEC12 YWHAG TIMM10 LPCAT2 MRPS35 C1QBP FAM13A SNRPA1 PRR5 WDR36 FARSA G0S2 GRK3 LAMTOR5 TLR5 NAA15 A2M PTPN22 NDUFV3 UBE2R2 PSMD14 TFPI HGH1 MIB2 FGFR1OP2 GSPT1 ZNF75D RSU1 SLC25A4 TOMM22 FOXO3 CD86 SIN3A ARNT IST1 TSPAN9 PHB1 EVI2A LRCH4 GDE1 STUM SURF6 VMAC IER5 CDC6 MYOF EIF5A RGL2 HACD3 IARS1 UVRAG CALCOCO1 TWF1 SIGLEC12 TIMM21 NFATC2 TMEM70 JUN KYNU LGALS12 SAT1 FYB1 TPRA1 ATG13 ESRRB POLR3K RRP36 ZMYM6 GOLPH3 RAB3IL1 NECTIN3 PIPOX PRR15 TXNDC17 ATXN7 POLR1C ANKRA2 SHC2 CARF SUB1 BBC3 ARF6 CALM2 SNTB1 WAS IKBKE ANKRD13A NCR3LG1 ZFP90 FRAT1 PDSS1 ZDBF2 ZNF506 ASPH MBNL2 KMT2A DEXI TEX52 EIF3J RIOK1 APAF1 RIOX2

Column: mmc2.xlsx-bvFTD_C9_vs_bvFTD_C9--Column10
Genes (1121): SOX12 WIPF3 YARS1 HM13 ITPKB RWDD2B MAK16 SIGLEC12 LAMB3 PSMD14 SMYD5 MSTO1 NFATC2 MCCC2 FASTKD2 EIF4A1 CD276 SPINT2 ITGA5 SNAI3 DHCR7 IRAG2 MRTO4 COL18A1 PBDC1 CIRBP GATAD2A ADGRG7 ANKRD13A RRP12 APAF1 BHLHE40 SLC25A15 ST6GALNAC2 SENP7 SLC25A25 WDR36 NSDHL LRFN4 AGO4 COLEC12 SLC25A46 ERMAP SCTR SYK SMIM12 CRYBB1 MYBBP1A H1-10 NCOA4 SYS1 GPR84 PFKP SP1 DENND5A CACYBP SLC43A3 NECTIN3 CTU2 PLOD3 PPP1R1A NDUFC2 NAXE SEC14L1 CCNG2 ZFYVE28 LMBRD1 CALM2 AKR1B1 SMIM3 RRS1 FCHO2 MIF4GD PLD2 B3GNT7 ALDH7A1 PIPOX SFXN1 LAMTOR5 NUTF2 ZMYM2 STARD9 KIZ PDLIM7 VKORC1L1 BNIP3L PRX STAT2 TSR1 C9orf72 HBP1 UBASH3B CRYL1 GSDMB GGTA1 LTA4H ROR2 RYR1 HIVEP3 DBF4B ESRRB TCP11L2 NME1 LARS1 MYOF KIFBP TBC1D9 ZNF862 RNF19B HSPB1 UNKL MKRN1 FKBP1A TCF7 PA2G4 STK38 ICAM5 ATAD3B HSPE1 TOMM40L RELL1 IKBKE UBE2R2 BCAS3 FCGR1A POGLUT3 ADGRE5 HSD17B11 FBXL20 POLR1C PHF21A NETO2 OSM LMBR1L TXNDC16 CYCS TUBG1 MANBA MRS2 INPP4B AP1B1 SLC34A3 JUN ZC3H7B PLEKHA1 STEAP3 DLD UBXN1 MIEF1 TMEM94 HLA-DQB1 SMIM14 METAP1 BCAT1 BTBD6 C1QBP TDRD9 GSPT1 PNPLA2 AEN TMCO6 PLCG2 ZIK1 NIP7 SH3BGRL3 PDIA3 TRAP1 IER3 IGFBP2 CREG1 HNRNPAB SLC49A4 SLC25A12 ARF6 CIAPIN1 MIB2 PPP2R1B ZC3H8 TTYH2 ATG13 ALDH1B1 TRPV2 IFT122 GFM1 KDM4B TMEM158 TEF HSPA9 PRADC1 HSPA5 RBL2 C5AR2 MYCL ACAT2 HACD3 SLC45A4 PELI2 MTAP RSU1 STUM TPMT JMJD1C PDIA4 PADI2 MRPS25 ZNF75D KL MAST2 SLC52A2 EIF5B SLC11A1 PTPRG PPIL1 COX17 EIF2S1 VMAC GPR141 GRK3 HGH1 IGBP1 MRPS35 SH3BGRL2 FAM241B SLC27A1 NUB1 COMTD1 TSLIG3A MARS2 EPHA2 ITPRIP MARCHF8 FOXO1 OSBPL5 ZDBF2 PPARG MAN2B1 TUBA1B CHST15 ADGRE2 SLC7A8 NATD1 STARD4 ANKRD44 IFT27 PHLDA1 CPVL GLRX CEP170B PPIF ZNF146 CDKN1C KIAA0513 SPIDR BRD8 CNIH3 DIMT1 CENPC SYF2 EIF5A TRPV4 ITGAV GART CCNE1 MARF1 PNO1 NOP16 MINK1 CEBPD NPC1 MTFR1L PAPSS1 IL10RA CD93 CXorf38 SLC16A1 APBA1 LIMS1 MARK4 BMS1 TMEM156 PSMD12 THOC3 ID1 SLC22A23 MTCH2 RFX3 C1orf122 DDIT4L GATD3 ZNF746 RSAD2 ALDH2 PPARA FOSL2 SCD WDTC1 PSMA7 TIMM21 NIBAN2 REEP4 TIMM17A DHX30 GIMAP8 DUSP22 TIMCC IL17RA PJVK WDR4 ATG2A TIPE1 SF3A3 IST1 TUBA1C PDIA5 MRPL1 TMEM184B BAG1 HP1BP3 SNN GABRE MCM6 MIOS CCDC86 FGFR1OP2 CREB1 PBXIP1 ETV1 MTRR ZBTB44 FRAT1 CMPK2 CEP57 ADAMTS17 KIAA1217 PCSK4 PPP1R9A CCT6A RPGRIP1 STARD10 NUP210 RFFL DOP1B TFPI GSR ZNF43 CTPS1 LTV1 ANKRA2 SDC4 MRPS34 PTPRS SNRPA1 LDLRAD3 ZNF395 PPIP5K2 MST1 TIMM50 ST3GAL6 URB1 GLUL RWDD1 PLK3 RAPH1 S1PR1 CCM2 SLC4A7 RPS6KL1 RIOK1 ABTB1 PDCD11 RRP36 INTS7 NCR3LG1 ABCG1 PPOX LRRC37A2 ADGRA3 ING4 GLTPD2 MAGED1 NFKB2 GALNT6 CES1 ABCB9 IDH3A AIMP2 EZH1 DENND11 TRIP10 ARHGDIA BAZ2A ZNF93 DHX15 PLAGL1 SEC61G FUZ THRA WDR19 NR4A2 PBX2 ZNF704 TUBA1A BSDC1 CNRIP1 HIBADH BAZ2B DPP3 PMM2 NAA25 NOP10 GLIPR2 TPM3 AGPS LZTFL1 SPN NSD3 FABP5 ZMYM3 LRRC75A SLC7A7 CXCL8 CREBRF CD300C OGT PLD3 ZNF506 WIPI1 HEATR5A CLHC1 DPEP2 PGM2 PIGW ZNF226 HSBP1 DDX21 TMEM121B DHX40 RASGRP4 PDSS1 STX1A IKBKB FARSA ZCCHC8 CSF1R LPCAT2 MCM10 RGS16 TSPO MAPKBP1 STRN4 PDLIM5 SEMA6C EIF6 ABCE1 ACSF2 PDCL3 KANSL1 GOLPH3 NDUFAF4 ZCCHC24 ZER1 PAIP2 ACAT1 SEMA6B COA7 RANBP1 CNST RAP1GAP2 PHB1 ELK4 LARP4 ACOXL TMEM70 FAR2 HTATIP2 ENDOV KDM7A EXOSC5 ZKSCAN8 CSRP1 MRPS12 NEK3 B3GALT6 MIS18BP1 HMOX2 DCAF13 PPWD1 PTPN22 RIOX2 ANXA4 KLHL24 PRR15 KALRN PALS2 TES PLPP6 SEH1L NOLC1 NDUFAF8 BANF1 HSP90AA1 SLC20A1 SYNCRIP EPRS1 PUM3 CTTNBP2 MYO15B TFB2M UBE2H SLC25A4 TNS3 CRACR2A DPH2 NTRK3 ZNF224 NAA15 SPATA7 CDC6 SLC27A4 FAM91A1 RGS18 ETV5 BMF SLC46A3 METAP1D ASAH2B ZNF358 BTG1 NFIA ZNF592 PLOD2 PGS1 EXOSC4 SYNGR2 ZNF710 OTUD1 AARS1 CARD16 RIC1 SELENOI ATIC HSPD1 DHODH PPP5C TBC1D22A FAXDC2 FOXO3 MAX UBE2J1 MRPL17 WDR12 EVI2A PLAUR SLC35B4 SUB1 LPAR6 EBNA1BP2 PUS10 SIGLEC11 ZNF467 GCLC CST3 TXNDC11 XYLB PCSK6 GPR180 MBTD1 GAR1 ECHDC1 ATP8B3 NR1H3 NEFH KYNU SNTB1 PRPF19 CLASP1 ARSA BBC3 SRM MSMO1 VASP SNX12 VAMP1 C2orf68 MBNL2 IDI1 TLR5 PSAT1 JAK1 RRP1 PNPT1 PRR5 CASP1 MTURN KHNYN NDRG1 GAB1 DIP2A ARPIN CD163L1 IK INTS3 USP14 HSPH1 OGA FKBP4 CCDC85B ULK1 NDUFA8 SMG9 CREBL2 HEATR3 NIPA2 ZMYM6 FDPS NLGN2 LY6E MRPL34 SLC25A51 RPIA HYCC1 FAM168A PAICS PARVB SMAP2 CORO2A INO80E MRPL24 STIP1 WDR77 MAP1S ETS1 IER5 DCAF8 DPH3 RRP1B PSMC4 HNRNPA3 MKNK2 CARF GPR155 RHOBTB1 SLC2A3 CFTR KLRK1 CDCA7 RND3 SLC20A2 C1orf216 ZBTB18 DNAJC10 NCS1 EIF4G1 TENT5A A2M NCLN CD226 CHD2 SRGAP3 MRPL21 AVPI1 TMEM86A IMP4 INSR WAS SSBP2 TIMM23 GDE1 TMX2 SIGLEC9 MAPK13 BROX UNG PHC1 ZMYND15 NECTIN1 RAN EIF4G3 NDUFAB1 TLNRD1 TMEM63C PDK2 TNFRSF12A HDAC4 CBX7 FMR1 CCDC152 ELOC SRPRB SHE ATXN7 EBP MYL6B CDKN1B ISM1 RAB3IL1 SIN3A TBL2 DNAJA3 BCL3 AXIN2 CERK ARHGAP21 NDUFB2 CORO1C BYSL KDM5A GARS1 HPS3 LENG8 S100A9 SPRED1 CARNMT1 NDUFS5 ARL4A DHCR24 SLC39A11 C1QB NOMO1 NOL11 NBPF26 SERPING1 IL22RA2 UTRN SCFD1 G0S2 CALM1 EMG1 KLF6 TARS1 ARNT RAP1GDS1 NOP58 MANF VDAC1 LRRC59 PPARGC1B MDH2 CEP44 RGS10 CEBPB TRUB2 SEC11C SMPD3 MICOS13 ATP5MC3 ME2 MRPL12 CHSY1 ZMIZ2 L3MBTL3 NCDN FGD3 FOXO4 CCR3 SLC39A8 MED27 EIF4E PHF3 CCND1 MAML3 CACUL1 LSG1 DTX4 RALGDS NDUFV3 SPRY2 TRIM41 FBXL5 SIDT2 CACNA2D3 RGCC IARS1 CNOT8 NADK FHAD1 HMGCR ALDH18A1 LPAR1 SF3B3 ATOSA TEX52 GOLM1 ISG20 CHD6 TIPE3 WHRN XPO5 RAC2 LYZ KLHL21 ATAD3A PSME3 EIF3G TXNDC17 CERCAM CDC123 YPEL3 TSPAN9 GNL3 ZZEF1 TOX2 DCLK2 FAM13A IRS2 GOT2 ATG16L2 UVRAG DHX9 CRAT UBALD2 NT5E POMP FFAR2 LIN28B CACNB4 SP140 KANSL1L GLRX3 YWHAH ABCA1 IFNLR1 DIRAS1 MTX2 FERRY3 HSPA8 TMEM185B YPEL4 AKNA EHD1 UBFD1 PNP SORL1 ZPR1 VAC14 CREB3L4 SLC38A1 SNRPD1 HDHD5 EEPD1 PFN1 ARID4A PAQR7 HTR7 BCL2A1 ARRDC3 MAMLD1 GMFB TP53INP1 FYB1 FSCN1 CLPB KCNMB4 RBMS2 CCR1 PSMC2 WIPI2 ALDH6A1 KCNE3 MYO1B POLRMT DEXI SIRT1 TGFBR1 CISD3 UCK2 CD86 TWNK ELOVL5 ASPH DGKA NUP205 SLC7A1 PTGER2 BRWD3 SLC24A1 RASGRF1 NBPF10 SDF2L1 POLR1A UCHL5 EIF3B ANK2 PARVA TWF1 DSTYK CCNDBP1 ARHGEF40 NIFK DLG4 ADGB LGALS9 PHF7 PKM MIMS1 PAK1IP1 N4BP2L1 E2F6 MRPL42 ROBO1 RAB5IF TCEA2 GRWD1 PPRC1 ATP5MC1 GRPEL1 BCL2 EMP1 SLIT3 SUCNR1 XPOT SAT1 ORAI2 STX2 PUS7 MMP25 BZW2 ARMC2 UTP4 PARP9 CNNM3 CEBPZ MXD4 IGSF22 COX7A2 ANKZF1 APOBR PHLDB3 NUDC LETM1 MBD4 NPIPA1 SQLE CALU CCT5 EIF3J TASOR2 DZIP3 POLI PCK2 MVK BOLA3 MLEC LRCH4 PTPN7 CNNM2 NBPF11 ELF2 ITGB1BP1 S100A8 RNASET2 ANXA5 ARHGAP15 ENO1 DDX17 LRP5 HIGD1A NXN UTP11 CYB5B CAD HSP90AB1 SACK1G BCL2L11 LBH CRTAP EIF2B5 ATP1B3 CALR FARSB IGFBP4 PSPH DCTPP1 IRF1 C19orf12 HMGCS1 IMMT YIF1A SLC40A1 ZFP90 PCED1B EPB41 CCND3 SACS STARD8 NDFIP2 HDDC2 PGK1 NQO1 DNAJA1 VPS39 RCSD1 PIM1 DDX31 RETREG3 CALHM6 JAML QRSL1 CLUH GPR162 EMC8 MTHFD1 KCNK6 TPRA1 MPST TOMM40 TMEM87B UBE2N TRIM2 TOMM22 PRMT5 CALCOCO1 TRA2B PSTPIP1 MRPL3 NOL6 PEX6 ARPC5L KIFC3 CD300A PPFIA4 FXN MOV10 EFHC1 FAHD1 PPP1R14B SHC2 ERLIN1 STC2 MYC CAPG FZD2 THOC5 HMBS CTDSP2 TIMM10 TRANK1 CCT2 ITGAM RCN1 HDAC5 SNRPF ATP6V1C1 COX19 PSMD11 CFLAR SPP1 NCAPD2 PKN2 RBM38 PHYHD1 DKC1 ARL11 POP1 TMOD2 PTGS2 LATS2 ELK3 MPC1 UROS PUS1 ZNF516 TRMT61A PCBP2 FLI1 CCDC43 IGF1 KLF10 GPRC5C LGALS12 TRIM14 SLC66A3 MGRN1 MCM3 FEM1C MATK HYOU1 SURF6 SUDS3 LPAR5 EVI2B NLN ACACA VARS1 LDHA MYBL2 GALK1 RGL2 GHDC IMPA2 FKBP3 RNF224 TBC1D17 PTRH2 SLC38A5 ADGRL1 NHLRC4 UVSSA SYTL3 AKAP1 AMFR AHSA1 ZNF397 TEX264 FEN1 YWHAG WNT5A UTP20 POLR3K PYCR1 ALCAM KMT2A ADARB1 PPFIBP1 PRELID1 METTL1 PGAM5 BOP1 SIRPB1 DENND5B PAN2
